Paper: PMC3204178
Source: Rummagene, which extracts columns of genes from supplementary tables. Genes are given as human symbols even where the study used another organism, and not in the table's order.

Column: v1.xml-Table_3-Gene_Region
Genes (6): MT-ND5, MT-ATP6, MT-ND3, MT-ND6, MT-ND4, C2
